Gene lists read by software from the paper's tables and supplementary files (Rummagene). Names were converted to human gene symbols, whatever the organism studied; row order is not kept.

Genes (18): KDM1A, KDM1B, KDM2A, KDM2B, KDM3A, KDM3B, KDM4A, KDM4B, KDM4C, KDM4D, KDM5A, KDM5B, KDM5C, KDM5D, KDM6A, KDM6B, KDM7A, PHF8
Column: fphys-05-00164.nxml--Histone_demethylase
Caption: actions of methyltransferases (HMTs) and demethylases (HDMs) (Shi and Whetstine, 2007; Mosammaparast and Shi, 20**1**)  A simplified list of the members of the two classes of histone demethylases (mentioned in the manuscript)KDM1AKDM1BKDM2AKDM2BKDM3AKDM3BKDM4AKDM4BKDM4CKDM4DKDM5AKDM5BKDM5CKDM5DKDM6AKDM6BJHDM1DPHF8

Paper: PMC4010791
